Gene lists read by software from the paper's tables and supplementary files (Rummagene). Names were converted to human gene symbols, whatever the organism studied; row order is not kept.

Genes (15): CCDC73 SEMG1 DDX4 TRIP12 ZNF491 MTNR1B MAGI3 RASAL2 ABCA8 GTF3C3 TOPORS ZNF99 ARHGAP20 LGR5 PHLPP1
Column: ijms-24-09323.nxml--Gene1; ijms-24-09323.pdf-0-Gene1
Caption: found 16 gene pairs with a p-value under 0.05. For each selected gene pair, **Table 1**  Analysis of COAD samples. List of 16 gene pairs with a survival difference p-value lower than 0.05 sorted according to p-value for epistasis. The final columns indicate the hazard ratio (HR) and its corresponding confidence interval at a 95% level (HR 95% CI). SA p-value: Survival analysis p-value calculated comparing the overall survival rates of the groups of subjects with RGPMs and BSGMs. The contingency tables and survival curves for each gene pair in this table are reported in Table S2 and Figure S1 of the Supplementary MaterialsHTR2BKCNJ16SNX13CYP2E1BTAF1HECTD2MBD5FLT1C1orf168KIF20ATRIM37CLASP1CATSPERBVITZBTB39

Genes (15): ZBTB39 TRIM37 KIF20A FLT1 BTAF1 FYB2 VIT MBD5 HECTD2 CATSPERB CLASP1 SNX13 CYP2E1 KCNJ16 HTR2B
Column: ijms-24-09323.nxml--Gene2; ijms-24-09323.pdf-0-Gene2

Paper: PMC10253732
